Gene lists read by software from the paper's tables and supplementary files (Rummagene). Names were converted to human gene symbols, whatever the organism studied; row order is not kept.

Genes (19): EMCN, MCAM, MUC1, MUC12, MUC13, MUC15, MUC16, MUC17, MUC19, MUC2, MUC20, MUC21, MUC22, MUC4, MUC5AC, MUC5B, MUC6, MUC7, MUC8
Column: v1.xml-Table_1-Mucin

Paper: PMC13604348
